Paper: PMC4336504
Gene lists read by software from the paper's tables and supplementary files (Rummagene). Names were converted to human gene symbols, whatever the organism studied; row order is not kept.

Column: 12876_2015_Article_248.nxml--Gene
Caption: expression. The sequences of the primers used for quantitative PCR were listed in Table **1**  Primer sequences for quantitative PCRGAPDHICAM1IL6TNFαSMATGFβ1TIMP1Col1iNOS
Genes (5): GAPDH, ICAM1, IL6, SMN1, TIMP1
